Paper: PMC5826086
Gene lists read by software from the paper's tables and supplementary files (Rummagene). Names were converted to human gene symbols, whatever the organism studied; row order is not kept.

Column: ijn-13-1081.nxml--Name
Caption: provide the results. The edges show the interactions between different nodes in the interactome. **Table 1**  PGM impact analysisADAM23APCAPEX1ATRATRXAURKBBAG1BBC3BCCIPBCL2L10BCL2L11BIRC6BNIP2CASP4CASP5CCNA2CCNB2CCNCCDC16CDC25CCDH1CDH13CDH6CHD4CKS2CNTN1COL14A1COL15A1COL1A1COL4A2COL6A1COL8A1COX5ACRY1CSNK2A2CTBP1CTGFCUL1CXCL1CXCR4CYCSDKC1EDN1ERCC1ESR1F3FANCAFANCD2FLT4GADD45AGSTP1GTSE1HPSEHRASHRKICAM1IGFBP7IL18IL1BITGA4ITGAMITGB3JAG1KISS1RKRT14KRT5LAMA1LAMA2LAMA3LAMB3LEPLPLMAP2K3MCL1MCM2MLH1MMP1MMP13MMP15MMP3MMP7MSH2MTA1MYCNOTCH1OCLNPECAM1PFKLPMS1PNKPRAD17RAD50RAD51RBBP8REV1RIPK2S1PR1SELESERPINF1SGCESNAI1SOD1SPARCSPHK1SRCSSTR2SUMO1TBX2TFF3TGFB2THBS2TIMP1TIMP3TNFRSF11BTNFRSF1ATP73TRAF2VCAM1VCANVEGFCXBP1
Genes (121): ADAM23, APC, APEX1, ATR, ATRX, AURKB, BAG1, BBC3, BCCIP, BCL2L10, BCL2L11, BIRC6, BNIP2, CASP4, CASP5, CCN2, CCNA2, CCNB2, CCNC, CDC16, CDC25C, CDH1, CDH13, CDH6, CHD4, CKS2, CNTN1, COL14A1, COL15A1, COL1A1, COL4A2, COL6A1, COL8A1, COX5A, CRY1, CSNK2A2, CTBP1, CUL1, CXCL1, CXCR4, CYCS, DKC1, EDN1, ERCC1, ESR1, F3, FANCA, FANCD2, FLT4, GADD45A, GSTP1, GTSE1, HPSE, HRAS, HRK, ICAM1, IGFBP7, IL18, IL1B, ITGA4, ITGAM, ITGB3, JAG1, KISS1R, KRT14, KRT5, LAMA1, LAMA2, LAMA3, LAMB3, LEP, LPL, MAP2K3, MCL1, MCM2, MLH1, MMP1, MMP13, MMP15, MMP3, MMP7, MSH2, MTA1, MYC, NOTCH1, OCLN, PECAM1, PFKL, PMS1, PNKP, RAD17, RAD50, RAD51, RBBP8, REV1, RIPK2, S1PR1, SELE, SERPINF1, SGCE, SNAI1, SOD1, SPARC, SPHK1, SRC, SSTR2, SUMO1, TBX2, TFF3, TGFB2, THBS2, TIMP1, TIMP3, TNFRSF11B, TNFRSF1A, TP73, TRAF2, VCAM1, VCAN, VEGFC, XBP1
